Paper: PMC4550930
Source: Rummagene, which extracts columns of genes from supplementary tables. Genes are given as human symbols even where the study used another organism, and not in the table's order.

Column: srep13526.nxml--Genes_elevated_in_CD44
Caption: and EMT. The significantly differentially expressed genes between these two subpopulations are shown in **Table 1**  Genes elevated or down-regulated in CD44high/CD24- cells compared with the CD44+/CD24+ cells of an AA womanCAMK2N1COL3A1COL5A2CTNNB1FOXC2GSCIL1RNITGAVPDGFRBSERPINE1SPARCTGFB1TWIST1WNT5AZEB1CAV2CDH2DSPEGFRFGFBP1IGFBP4KRT14KRT19PLEK2
Genes (24): CAMK2N1, CAV2, CDH2, COL3A1, COL5A2, CTNNB1, DSP, EGFR, FGFBP1, FOXC2, GSC, IGFBP4, IL1RN, ITGAV, KRT14, KRT19, PDGFRB, PLEK2, SERPINE1, SPARC, TGFB1, TWIST1, WNT5A, ZEB1
